Paper: PMC6013222
Source: Rummagene, which extracts columns of genes from supplementary tables. Genes are given as human symbols even where the study used another organism, and not in the table's order.

Column: pone.0198625.s001.docx-0-1
Caption: **S1 Table**  SNPs in chromosome 17 (17p13.3 to 17q25.3) found in 10% or more of a fibromyalgia cohort of 100.(DOCX)  Click here for additional data file
Genes (156): PSMB3, UNC45B, FLOT2, TEKT3, SLFN13, KRTAP4-1, KRT34, FBXO47, ZNF286A, MAP2K3, MRPL45, DRG2, MRM1, KRTAP3-2, POLDIP2, TNS4, RHBDL3, CCL23, KRT26, KRTAP9-4, SLFN12, NLE1, LLGL1, ABHD15, SMCR8, VTN, TNFRSF13B, MYO18A, SLFN5, KRTAP4-5, DNAH9, KRT36, SSH2, LRRC37B, DDX52, CRLF3, KRTAP4-3, SPMAP1, ELAC2, KRTAP4-6, KRT38, ZNF207, GRB7, STARD3, KRTAP9-2, GSDMB, EPN2, AKAP10, KRTAP2-3, SLC47A1, RNF112, KRTAP9-3, KRT40, GAS2L2, KRT39, ALDH3A1, KRTAP4-11, SLFN14, TRIM16, FNDC8, FBXW10, MYO19, CCL8, ERBB2, KRT37, CDRT15, KRTAP4-8, SARM1, KRT31, TBC1D28, KRT25, KRT24, KRT19, SEZ6, CCR7, MIEF2, KRT32, NOS2, EFCAB5, ZNF624, KRTAP9-8, ATAD5, PIGW, ZPBP2, LYZL6, SLFN12L, CDC6, KRT27, BLMH, TEFM, TBC1D26, DRC3, ARL5C, CCL11, DHRS13, KRT20, LGALS9, SLFN11, SYNRG, KRT33A, SHMT1, KRT15, ULK2, KRT13, KRT35, KRT33B, MYO15A, KRT23, KRTAP1-3, RAI1, KSR1, EPOP, TVP23B, TADA2A, LGALS9B, WSB1, LGALS9C, KRT28, COPS3, KRT12, GSDMA, KRTAP17-1, KRTAP4-2, SEBOX, ARHGAP23, B9D1, EVPLL, KRT14, KRTAP1-1, CCT6B, FBXW10B, KRTAP16-1, CCL4, TBC1D3G, ARHGAP44, HEATR9, NCOR1, PEMT, MPRIP, KRTAP4-7, FLCN, KRTAP9-1, UTP6, FOXN1, SLC13A2, RDM1, LASP1, COX10, BLTP2, KCNJ12, GPR179, TBC1D3B, SPECC1, CISD3, KRTAP4-9, COPRS
